Paper: PMC5827523
Gene lists read by software from the paper's tables and supplementary files (Rummagene). Names were converted to human gene symbols, whatever the organism studied; row order is not kept.

Column: 41598_2018_Article_22075.nxml--Area
Caption: found that bands have widened appreciably in the direction of slope in the areas SP**1**  Typical slopes, ratios of band widths between new and old imagery, and band migration rates in each study areaSP1SP2SP3SP4SP5HD1HD2HD3HD4
Genes (8): HDAC2, HDAC3, HDAC4, SP1, SP2, SP3, SP4, SP5
